Source: Rummagene, which extracts columns of genes from supplementary tables. Genes are given as human symbols even where the study used another organism, and not in the table's order.

Genes (12): IGF1, IGF1R, LEMD3, HMGA2, ZNF608, R3HDM1, ADAMTS9, ACSL4, GHR, MSRB3, SMAD2, HNF4G
Column: 41467_2019_9373_MOESM14_ESM.xlsx-S4-S6_Figs-S4-S6_Figures
Caption: data used for alignment are available via the Short Read Archive (ncbi.nlm.nih.gov/sra; Bioproject number: PRJNA**4**)  Source Data

Genes (10): IGF1, GHR, LCORL, HMGA2, STC2, SMAD2, ESR1, HNF4G, ACSL4, R3HDM1
Column: 41467_2019_9373_MOESM12_ESM.xlsx-Candidate_genes_Summary-Unnamed_1; 41467_2019_9373_MOESM13_ESM.xlsx-Candidate_genes_summary-Unnamed_1
Caption: tests. The ESR1 gene, for example, reveals significant signals of positive selection (XP-CLR = **10**)  Supplementary Data 10

Genes (136): NDST4, STK39, NCKAP5, FAM135A, CSMD1, NPFFR2, CALN1, FBXW7, HSF2BP, PCDH9, PTPRT, CACNA2D3, LRP5, EMX2, ITPR1, GPC5, MBNL1, NR3C2, FARP1, NUP35, FAM107B, MSRB3, SCNN1G, IFNLR1, HAPLN1, ALDH1A2, TMEM117, SLC39A11, ACAN, VAV3, AKAP6, SLX9, FLVCR1, TP53INP1, AMOTL1, BCAT1, PLEKHM3, GTPBP4, DST, INO80D, GMPS, COX10, SH2D4B, RNF4, SAMTOR, SETD4, SYT1, COL28A1, TANC2, SEMA5B, HNMT, ST6GAL2, NBEA, PAX2, TSHZ1, LMX1A, AHDC1, CCDC172, NCAPG2, BRD1, TRPM3, ITGA6, CRCP, KANSL1, TPRG1, UMODL1, FSHR, SSTR1, FRMD4B, QKI, MINPP1, NDFIP2, ULK4, MAMDC2, CNOT2, VGLL2, SKA1, PRKD1, GRIA1, CRPPA, CHD1L, GLT1D1, STAT1, SORCS3, AGBL1, EPHB2, USP31, LRRIQ3, PTGS2, ADAMTS17, CACNA1D, GLIPR1, TRHDE, IGF2BP2, LDB2, CDK5RAP2, ERBB4, ANKRD13C, CDH26, CRADD, SLC4A4, CFTR, FAT4, MYH3, EYA1, UACA, ADRB2, TBX3, MOB3B, GPR37, ZDHHC21, EPHA5, HS3ST2, GRB10, PAX5, BNC2, F13A1, SMOC2, PTPN13, NEGR1, ATRNL1, ZNF613, FAM20C, GUSB, SLC36A4, MRAP2, GLIS1, NRG2, ASNS, ROBO2, NEK10, TMEM131L, SPG7, GLI2, MYRFL, TACC1
Column: 41467_2019_9373_MOESM12_ESM.xlsx-Bulky_rawdata-Unnamed_5
Caption: tests. The ESR1 gene, for example, reveals significant signals of positive selection (XP-CLR = **10**)  Supplementary Data 10

Genes (123): PKHD1, XXYLT1, KCNJ6, HMGA2, C2CD5, VCAN, LALBA, STXBP5, GRIK4, GPCPD1, CHD6, PAPPA2, HDAC4, FAM3D, ADGRL2, NEK10, MED13L, ULK4, UBA2, GFRA1, DOCK4, HEATR6, PCDH15, PDE10A, SRGAP1, CSMD3, NCKAP5, SPTLC3, KLHL25, PAX5, CD44, IGF1, NMNAT2, VIRMA, ONECUT1, CUL3, ITGA11, MAPK4, IGSF21, CABCOCO1, RNLS, SMOC2, MYO16, SLC35F4, NECAB1, MLLT3, ETS1, RIMS1, CRADD, KCNH5, TRIP12, TRHDE, PCSK5, ADAMTSL1, PRKG2, EMB, F13A1, CNTNAP5, L3MBTL4, GHR, RPRD1A, UBE2E1, CTNNA1, DRAM1, IRAK3, GRHL2, EDIL3, IKZF1, TRPM6, SKA1, BICDL1, SREK1, RAD23B, HPCAL1, MSRB3, BICRA, PIK3C2G, L3MBTL3, SMYD3, CDH26, ATRNL1, EIF3H, JADE1, ZFP90, ADAM12, ARMH4, MNX1, DIP2C, NFIB, KALRN, TBC1D30, RREB1, RAPGEF4, CITED2, PMP22, MTTP, SRGAP3, HSF2BP, PDGFC, CDHR3, LRCH1, UBE2E3, TAFA2, CDH9, TNRC6A, BRD10, YWHAQ, CUX1, XKR4, CACNA2D3, VPS8, PICALM, CFAP299, LYPD6B, IL20RA, RAB18, RBM46, SLC26A7, PALLD, COL24A1, KLHL3, PLPP4, RNFT2
Column: 41467_2019_9373_MOESM12_ESM.xlsx-Small_Breeds_rawdata-Unnamed_5
Caption: tests. The ESR1 gene, for example, reveals significant signals of positive selection (XP-CLR = **10**)  Supplementary Data 10

Genes (137): ARHGAP26, FOXA2, MNDA, PHB1, NEBL, KALRN, FSHR, VGLL2, PLPPR5, GREB1, ARID5B, PTPRU, CAMKMT, PDE7B, EMB, STK39, PDE5A, PKP1, DACT2, SPHKAP, EPHA4, FOXP1, ZNF280D, MINPP1, ZEB1, PAPPA2, HS6ST1, ZBTB35, HSF2BP, FLT1, ROBO2, ACAN, SHTN1, LRP5, SLC44A5, TP53INP1, TMCC3, GHR, NPFFR2, WARS2, DPP6, SERPINI1, TPRG1, IRF8, L3MBTL4, CD2, SH3RF1, IGF1, ERC2, MRPS18A, CDKAL1, WIF1, EDIL3, TOX3, ACOXL, PAX2, DUSP5, TAFA2, PALLD, STPG2, MAP3K4, UNC13B, POFUT3, TPH2, CRADD, MAML2, EPHA6, GAP43, EPHA5, THBD, RGS3, NOS2, LPAR3, ABI3BP, AGAP1, MSRB3, PIWIL4, RASGEF1B, CFAP299, PAX3, ZDHHC21, HTR7, CPS1, NEK10, RASEF, GRID2, LRRC52, PIP4P2, MRAP2, SETD4, GABRB3, CAMTA1, MNX1, AGBL1, SNX2, ZNF304, PDE1A, SCN9A, BCAS1, F13A1, VWA8, NUP107, KIAA1217, DCC, KLHL5, GLI2, POT1, WDR37, SLC46A3, DPYD, CNTN5, RREB1, LMX1A, SPIDR, SORCS3, CDH8, IL33, ASAP1, WDR7, ITGB8, MAP2K4, NFIB, VOPP1, CADPS2, ARHGAP28, CDH11, TRHDE, IGF2BP2, EPHB2, MCF2L2, FNDC3B, TNIK, ITGA6, KSR1, POFUT2, CABCOCO1, SLC4A4
Column: 41467_2019_9373_MOESM12_ESM.xlsx-Large_Breeds_rawdata-Unnamed_5
Caption: tests. The ESR1 gene, for example, reveals significant signals of positive selection (XP-CLR = **10**)  Supplementary Data 10

Genes (146): HYCC1, ACOXL, FGFBP1, CHD9, LRBA, CABLES1, TPST1, LRRC15, COL28A1, ZNF827, CHST11, XXYLT1, SAMD12, STRBP, KHDRBS2, ITCH, PRKCZ, CPN2, FAT4, ADAMTS12, MINAR1, NOS1AP, CUX1, SWAP70, SPATA16, SV2C, ACAN, MTMR12, PIWIL4, KCND3, SYT1, ADIPOQ, RTTN, PXK, RCBTB1, FOXP1, TRA2B, DHX8, POFUT3, ACAP2, TMEM192, CRPPA, SMOC2, ZFAND3, MTDH, TRPM3, SSTR1, BLOC1S6, FRMD4A, NDUFS1, NCAPG, COX10, RABGEF1, CCN4, PRPH, FOXI2, EPS8, CBR4, LRRC72, UTP25, DENND1A, AFG1L, FRA10AC1, LGI1, DPP6, GPC5, HTR1E, ADD2, NSG2, ATAD2, WEE1, ETV5, BTBD3, SCMH1, SRD5A2, INTS7, DPYD, TSHZ2, NDST4, F13A1, ST7L, MLEC, RWDD1, RESF1, POP5, PRKRIP1, STAU2, DERL1, CRISP2, APOD, POLD3, MYO1B, SYT14, NFIB, RNGTT, UBXN7, RAD23B, PLCG2, RARB, NTRK2, DTL, WDR88, PREX1, ANO1, TMEM156, RBM20, USP31, CPOX, PRICKLE2, TANC2, FBXW8, TAF5L, SORCS2, INPP5F, SLC10A7, AGPAT4, ANAPC10, MAP4K4, TRHDE, GREB1L, SLIT2, CFTR, PSTPIP2, ZNF599, MYO6, PTPRM, DUSP6, FARS2, MEIS1, NIPAL2, SIX4, HS3ST2, CMIP, KLHL22, DENND4C, GUCY1A2, EPHA5, EMX2, NWD2, PRKCH, ZEB2, ERBB4, MFGE8, CTTNBP2NL, CCSAP, ITGAV
Column: 41467_2019_9373_MOESM13_ESM.xlsx-Bulky_rawdata-Unnamed_6
Caption: breed height/weight; (4) drop ears, and (5) large ears (Table 5 and Supplementary Data 9–**11**)  Supplementary Data 11

Paper: PMC6445083
